Paper: PMC6277105
Source: Rummagene, which extracts columns of genes from supplementary tables. Genes are given as human symbols even where the study used another organism, and not in the table's order.

Column: pone.0208363.s007.xlsx-Table_S3-Unnamed_1
Caption: (RefSeq number, UTRdb ID and Kegg orthology or AmiGO annotations [39,40]) are reported in **S3 Table**  UTRref, RefSeq and gene-ontology identification numbers of all candidates.(XLSX)  Click here for additional data file
Genes (16): AIFM2, APC, APPL1, BAD, BAG1, BAG5, BMPR1A, BOK, CASP6, CASP9, FZD2, SMAD2, SMAD4, SMAD7, SMURF1, TCF7L1

Column: pone.0208363.s005.xlsx-S1_Table-S1_Table_Sequences_positions_in_the_5_UTR_and_lengths_of_all_candidates_and_their_respective_full-length_5_UTRs
Caption: with an average of 93 nts. The selected 26 PG4s sequences are available in **S1 Table**  Sequences, positions in the 5'UTR and lengths of all candidates and their respective full-length 5'UTRs.(XLSX)  Click here for additional data file
Genes (15): ACVR1C, AIFM2, APPL1, BAD, BAG5, BMPR1A, CASP8AP2, CASP9, FZD10, MAP2K1, PIK3R1, PIK3R3, SMAD4, SMURF1, TCF7L1

Column: pone.0208363.s008.xlsx-Table_S4-Supplemental_Table_S4_Oligonucleotide_sequences_used_for_PCR-filling_prior_to_in_vitro_transcription
Caption: in the 5’UTR. The sequences of all of the oligonucleotides used are presented in **S4 Table**  Oligonucleotide sequences used for PCR-filling prior to in vitro transcription.(XLSX)  Click here for additional data file
Genes (25): ACVR1C, AIFM2, APC, APPL1, BAD, BAG1, BAG5, BCL2, BCL9L, BMPR1A, BOK, CASP6, CASP8AP2, CASP9, FZD10, FZD2, MAP2K1, MAPK3, PIK3R1, PIK3R3, SMAD2, SMAD4, SMAD7, SMURF1, TCF7L1
